Paper: PMC8384247
Gene lists read by software from the paper's tables and supplementary files (Rummagene). Names were converted to human gene symbols, whatever the organism studied; row order is not kept.

Column: retina-41-1976.nxml--Gene_Name
Caption: photographs demonstrating regression of FEVR after primary IVR therapy. A. Right eye with Stage **4**  List of Patients and Included Eyes Receiving IVR Treatment for Advanced FEVRNDPKIF11No testingNegativeFZD4LRP5TSPAN12
Genes (5): LRP5, TSPAN12, FZD4, NDP, KIF11
